Paper: PMC11140321
Source: Rummagene, which extracts columns of genes from supplementary tables. Genes are given as human symbols even where the study used another organism, and not in the table's order.

Column: PJMS-40-979.nxml-Table-II-Immunophenotyping
Genes (7): CD7, CD8A, CD99, CD5, CD4, CD2, CD34
